Paper: PMC9822106 (part 70 of 178)
Source: Rummagene, which extracts columns of genes from supplementary tables. Genes are given as human symbols even where the study used another organism, and not in the table's order.

Column: pcbi.1010761.s009.xlsx-Epi_GEMs-V1061
Genes (48): POLR2J2, SLC23A2, PATL1, GLIPR2, LRBA, CCL11, GJA4, RNF214, DNAAF2, KANSL3, SLC30A1, APOL1, ADCY7, NPDC1, IKBKB, SPIN4, GIGYF1, MMP3, DCTN4, INTS8, STK39, ERO1A, E2F5, NFYA, OLFML2B, SFSWAP, PGGT1B, RNPC3, MEPCE, LAMB1, ERCC6, RNF14, AGL, TLR5, AGA, NADK, SPTBN1, MIEF1, STXBP2, CKLF, PANK2, NCOA1, ZNF568, ZNF2, TRIP12, SYS1, FHIP1B, FAM24B

Column: pcbi.1010761.s009.xlsx-Epi_GEMs-V1062
Genes (45): SLCO2A1, HSPA2, CENPC, NEK9, HIP1, FBXO34, NCDN, SCAF8, ARHGAP18, KLF2, SFN, MOSPD2, PXDN, ATXN2, ZNF589, SLK, DFFB, SOCS2, TMEM209, NDE1, OLFML2B, TRPM7, GPX3, NCOA2, CCDC159, PRKRIP1, RBM22, DRAM1, DDHD1, FHIP2B, DCUN1D1, COG2, BLTP3B, NUMA1, BBC3, B4GALT1, SLC12A6, RANBP2, CTSS, CTCF, COA6, CEP170, RND1, STXBP2, PRKX

Column: pcbi.1010761.s009.xlsx-Epi_GEMs-V1063
Genes (44): AMY2B, AMDHD2, HDAC7, ZNF329, NHLRC4, ZBED6, PDE12, ZBTB34, NAGA, FBXO11, TSPAN5, PROB1, YLPM1, DNAJB4, CEP126, KREMEN2, SUSD6, C1orf162, LILRA2, PIM2, TCAP, RBMXL1, AP5Z1, ZEB1, CHCHD6, ARIH1, KPNA5, MCAM, AHNAK2, PLEKHA2, PLXND1, FHIT, NLRX1, ADAMTS9, IQSEC1, PATJ, CLSTN3, ARHGAP19, SAMD4B, PGAP3, SAMTOR, IGSF8, GRIPAP1, FSD1

Column: pcbi.1010761.s009.xlsx-Epi_GEMs-V1064
Genes (42): NKRF, ESCO1, MON2, WHRN, RUNX1, CRTC1, GNB5, ZNF180, NUDCD3, TMEM86B, DUSP18, ALDH3B1, SELP, RFXAP, PFKFB3, SIK3, STXBP5, SNX27, GRIPAP1, FCF1, TAF4, ZNF426, GATAD1, MAPK11, ZNF75D, GNG11, CENPC, CREB1, ZNF83, CCN2, HECA, KCTD13, NIPAL3, SYTL3, MBD3, ARNT, STN1, NDRG2, VPS54, PTAFR, HELZ, ATM

Column: pcbi.1010761.s009.xlsx-Epi_GEMs-V1065
Genes (47): SH3YL1, RCAN2, TRIM23, TMEM120A, KLHL28, CLDN14, NDRG1, RAPGEF1, STAT6, MZF1, ADCK1, UCHL1, ZNFX1, MAP3K11, LPCAT4, NOCT, ZNF516, CACNB1, GMFB, RPAP2, ZNF484, SFSWAP, ZNF280B, TUT1, METRNL, SERPINB2, BLOC1S3, GNL3L, UBE4B, ICE2, UBE2G2, IL23A, KDR, CARS2, TNFRSF21, RAB31, KIDINS220, AGTPBP1, BRD10, CIPC, ARL8B, GDPGP1, RBM22, WASHC1, TMEM191B, TSPAN4, NGDN

Column: pcbi.1010761.s009.xlsx-Epi_GEMs-V1066
Genes (50): FBXO9, UBR2, UVSSA, BLTP2, MAPK14, TASOR2, TMEM273, GLYR1, BMF, SLC2A4RG, GLIPR2, LCOR, ZBTB22, PRKAB2, CFAP20, ABI3BP, FAM111A, TBC1D10B, PLEKHA1, ING3, SORD, APC, AMPD3, LAMC1, LMNB1, SMARCC2, KLK10, TMEM131, BRSK1, TNFRSF4, ATG9A, DCLRE1C, INO80D, SCAF8, MAN2A1, DHX38, LGALS8, CAPN7, SP3, SMURF2, RUNX2, CPSF7, DNAJC16, TDRD9, GPCPD1, SLC33A1, ZNF780A, DAGLB, DMGDH, FAXDC2

Column: pcbi.1010761.s009.xlsx-Epi_GEMs-V1067
Genes (44): NCOA4, BCL6, EGR2, PLK1, BAZ2B, PCIF1, CABP4, PUS10, QSOX1, CSF2RB, WWP2, ZC3H4, LSM14B, CREBZF, LRRC17, ST6GALNAC6, SNX13, JAG2, AGO3, SMCR8, MFSD11, SPMIP8, RNF135, TRIP12, BHLHE40, BCAS4, APC, FGF7, CXCL11, CCDC82, SFRP2, VPS13C, RGS18, DUSP2, ESF1, HAUS2, TCN2, USP19, MYO7A, ZNF254, PBX2, PCNA, HSD17B7, ZCCHC8

Column: pcbi.1010761.s009.xlsx-Epi_GEMs-V1068
Genes (44): FEM1A, STRADA, ME2, RNASE6, DKK1, MAPK14, MAN1C1, EIF2AK3, LHPP, PLPPR2, ATMIN, KLHL24, GTPBP10, ARID2, HEXD, TCEANC, EBLN2, TUBGCP4, AP1S2, KIAA2013, ARL8A, OSM, CHRNB1, FMNL3, SPAST, NRIP1, KICS2, TAPBPL, TIPARP, SH3YL1, FCGBP, PARP6, TLR5, RNF43, SLC35E3, H4C8, TRMT13, DDX19A, TMPRSS11D, ZSCAN26, RCOR1, ZNF641, FYRD1, MLKL

Column: pcbi.1010761.s009.xlsx-Epi_GEMs-V1069
Genes (46): CBX4, TBC1D5, PTPRG, MBOAT7, ME2, AFTPH, TNNC1, DPF2, RPS6KA3, ERCC6, ZDHHC21, RAB20, IL1RAP, TTL, SF3A2, CERT1, TCHP, SPATA13, LRP1, ITGAE, ARIH1, PAN3, FDXACB1, ZBTB2, KIF20B, TNK2, WWP2, THAP7, VPS13A, ZNF331, PABIR3, SIRPA, PAQR7, RIN2, CST7, GNAQ, TMTC2, MIGA1, SORT1, ZDHHC6, RPTOR, NUDT19, ACAT1, DNAJC16, SUSD1, PARP10

Column: pcbi.1010761.s009.xlsx-Epi_GEMs-V1070
Genes (47): TBC1D20, PTGER2, CYB5D1, BORCS5, SUPT3H, RRM2B, MAP3K7, ANKRD17, C12orf76, SDS, PNPLA2, DGLUCY, ZSCAN5A, CRY1, ANKRD42, RC3H2, KANSL1, RAD54L2, GLE1, PMP22, GARRE1, ZNF136, NBPF12, AMN1, EEIG2, TRMT6, NPLOC4, RAB11FIP4, NFATC1, BMP2K, ATP10A, UQCC5, ANKRD36, EHMT2, FAM219B, AK5, SPEF2, PIDD1, ZNF182, ZBTB20, TLE1, SLPI, GCLC, LEF1, S100B, PEX39, HSD17B7

Column: pcbi.1010761.s009.xlsx-Epi_GEMs-V1071
Genes (46): SH2D3C, KLHL36, ZNF512, ADAM15, GPX2, ZNF626, C5AR1, HHAT, ZMYND8, CYB561D1, METTL16, PRKACB, SQLE, SOCS1, TMEM164, PLAT, TTC38, ATG2A, CHSY1, ELP2, CLOCK, RAP1GAP2, CPSF2, TMEM80, BOD1L1, SNN, MAL2, NAA16, LINS1, EFHC1, ZNF566, GTF2H2, HDIP1, DPP8, ZBTB11, GTF2IRD2B, BDP1, SMAD4, ATP6V1E2, CASP2, TLK1, CDKAL1, PPP1R9B, AXIN1, ETV6, RETN

Column: pcbi.1010761.s009.xlsx-Epi_GEMs-V1072
Genes (45): FBRSL1, LRRC58, MLLT11, CTCF, NUP107, SIRPA, AGPAT3, FAM174B, LRG1, ZNF383, BACH2, CSF2RB, CEMIP2, SOCS2, ABHD15, TRAPPC2, C2orf76, HOXB4, ABHD5, SLC30A7, RBM45, CCL28, KLK1, MYBL1, SLC16A3, AP1M1, ZNF263, C10orf95, TBP, ZFYVE16, PHF6, SPRR2E, TMCC3, ACSS2, TIMP1, RCHY1, THBS4, POLR2M, UBXN2A, ANO6, CHIC1, DHX8, EMCN, NSMAF, ANXA1

Column: pcbi.1010761.s009.xlsx-Epi_GEMs-V1073
Genes (44): SENP7, ITPRID2, CWC25, TMEM200A, ENO3, PPBP, C19orf38, TBK1, LTC4S, PRKACB, CEP350, JADE2, LMTK2, MICAL2, PGPEP1, CLU, TOR1AIP1, ZNF527, DSC3, RAP2C, DENND1B, KANSL1, APOBEC3G, AHI1, CNFN, KDM2A, TCF7L2, MDFIC, MAP1LC3A, KDM3B, SARM1, NSUN6, FRY, OAS2, LYL1, RAB3GAP1, SMAD3, NAPB, FCER1A, KLHDC7B, L3MBTL4, VCPKMT, SGK3, UPF3B

Column: pcbi.1010761.s009.xlsx-Epi_GEMs-V1074
Genes (46): SYNM, NAP1L5, TGFBR1, EPB41, EGLN3, TMEM120A, ING1, USP21, FOXO3, ARB2A, PLAGL1, CCNB1, KIAA1143, ZNF419, UXS1, CLK2, SCAF8, SOX17, MON1B, DCAF5, CEPT1, HPS4, SLC60A2, MNT, NECAP1, KHDC4, WWC3, ANXA1, PDE3B, SETD2, ZNF592, RMND5A, POLR2J2, LTO1, BCAT1, S1PR2, ANGEL2, BAMBI, USP12, NBEAL2, CLK4, MAP3K3, RBM27, MED29, CYB561D2, ADAP1

Column: pcbi.1010761.s009.xlsx-Epi_GEMs-V1075
Genes (44): OAS2, TMEM40, CCDC97, TRAF6, PHKG1, BTN2A1, ADRB2, FBLN1, PBX2, MGP, STARD4, GHRL, FOSL2, SP140L, RUFY1, ARHGEF7, H3C10, MTA2, AKAP10, ZNF184, RUFY2, ARK2N, H2AC8, HERC6, C1QB, TMEM167B, PLEKHF2, CNKSR3, RASA2, ZNF502, SH2B2, HTT, TNFSF12, GADD45G, CKB, ATXN3, SOX2, S1PR3, RBMXL1, SYS1, THUMPD1, ATXN1L, TCOF1, PDZK1IP1

Column: pcbi.1010761.s009.xlsx-Epi_GEMs-V1076
Genes (46): CCDC174, TCTA, PRR7, CSKMT, STAG1, YPEL4, LRFN1, SPG11, NPC1, SLK, TPCN2, PI3, ZNF785, GAN, WDFY1, LMBRD2, SMNDC1, HNMT, BICDL1, LCOR, ZNF644, ZNF121, TNIK, RANBP9, GDF11, CALCRL, NF1, CFAP20, FGD4, TENT4A, PRKACA, LPAR2, NAA30, EXOC1, FKRP, SFT2D2, MAP3K12, SENP7, ID1, CLEC16A, LACTB, CC2D1A, EML2, ASPSCR1, AKR1B10, PABIR2

Column: pcbi.1010761.s009.xlsx-Epi_GEMs-V1077
Genes (47): DTX3L, TNFRSF9, NSG1, SRGAP2B, LMNB1, NEIL2, TIPE1, PLEKHG3, AP1S3, DRAM1, SNX18, BCAS3, DYSF, FAXDC2, PSMA6, SCAF4, USP36, PLEKHN1, TIPARP, TNKS2, MTM1, TNF, CSGALNACT1, NISCH, LYSMD3, DGCR8, LIG4, NAA30, STX3, PRRC2B, ZNF821, CCDC88A, GOLM2, TRIM25, ATE1, BCAS4, QPCT, KLHL9, ASB1, TRIP12, WWP1, CREB3L2, FAM25A, ZNF516, NUP160, ENTPD1, XPNPEP3

Column: pcbi.1010761.s009.xlsx-Epi_GEMs-V1078
Genes (42): CENPT, HUS1B, SMC1A, ANKRD44, PRKCE, TCTA, VPS18, PROX1, C19orf47, CCDC82, TBC1D19, SGSM2, DDX60L, AP5Z1, RHOU, NAPEPLD, ADCY4, IREB2, MBD6, S100A7, ACER3, ITGB2, PBX2, PCMTD2, SETD6, ZEB2, ZNF566, LARP4B, HIF1AN, ASB7, ZBTB20, ZNF274, SERINC2, CLN3, PRKAA1, KLHL2, GPRC5A, FGD4, POLR3E, UBXN2B, BCL2L14, CHMP7

Column: pcbi.1010761.s009.xlsx-Epi_GEMs-V1079
Genes (46): FAM91A1, MKLN1, ZNF107, ZNRF2, PAQR8, LRRC37B, PABPC1L, FPR1, RASGEF1B, ADAMDEC1, PANK3, KBTBD11, COCH, ZNF48, NUDT17, TBC1D2B, NSUN6, GAS1, INAFM1, DLL4, CDHR3, RPA1, APOOL, TRIOBP, LENG1, TBCD, BACH1, CD69, TMEM87B, EAF1, FBXO46, LGMN, WFDC1, WWP1, ABL2, HTT, RNF214, SEC16A, PIK3R1, SIPA1L1, METTL3, FOXN2, GATAD2A, SNTB2, TMPRSS2, CRTC2

Column: pcbi.1010761.s009.xlsx-Epi_GEMs-V1080
Genes (47): RANBP6, TBCCD1, GGT5, GNA15, HNRNPUL2, ZNFX1, CIDEB, VAV1, CCDC159, ZNF692, VPS26B, TBC1D2B, TMEM120B, MYCT1, FMR1, RNF43, PTCD3, PGGT1B, RAD54L2, MAP3K7, AKAP10, SORL1, DSE, PPP6R1, ECD, ACLY, PGF, ORC4, RAP1GAP2, ZNF385A, ACTL8, CSNK2A2, CXCL1, FBXW11, ISG20L2, ASNS, TBC1D20, DPYD, ARMH1, POLK, EPS8L1, OTUD5, SNX29, GXYLT1, AQP1, CLEC11A, KIF13A

Column: pcbi.1010761.s009.xlsx-Epi_GEMs-V1081
Genes (47): RFX3, EP300, TRAPPC5, ELMO1, TSPAN13, ZNF263, ANKRA2, PIGG, DICER1, PHKB, PHKG1, AFAP1L2, TYW1B, FNDC3B, SLC38A12, ZNF524, MON1B, TRIQK, C2orf68, GRIPAP1, LAMA3, SYT11, HEMK1, SLC7A5, PDE4D, ELL2, SMG7, UIMC1, EPS15L1, CPSF7, SLC9A6, ACSF3, BICRAL, CBR4, SETX, TTLL4, DUSP22, ANKFY1, MRPL10, FHOD1, GPR132, RNF38, RBM33, DHRS3, CCL4L2, ZNF274, RAMP2

Column: pcbi.1010761.s009.xlsx-Epi_GEMs-V1082
Genes (43): TMOD1, HGS, ASXL2, RGS3, CAAP1, CD200R1, TLK1, APCDD1, ARPIN, JSRP1, CSRP2, ATF7IP, U2AF1L4, WDR5B, TRIM21, AGL, SPIN4, PEX6, TNFRSF13B, ZNF550, LCOR, ECE1, C2orf76, ZNF75A, SLC30A1, PDS5A, PRCP, SETD2, CCDC191, SLC1A7, MLH3, LPCAT4, USF3, ALG12, NISCH, TNRC6A, CSAD, MTHFSD, STXBP3, ACSL4, KLF9, CUL4A, C12orf75

Column: pcbi.1010761.s009.xlsx-Epi_GEMs-V1083
Genes (46): ISG15, PLEKHM1, MRPL10, CLN3, CFH, USP22, ADAMTS1, UBE2S, AKAP17A, TENT5C, KCTD2, TRAPPC9, FGD3, ACP3, PXN, ZNF432, SLX1A, ORC4, FAM76B, ELMO1, COA6, TMEM65, CLCA2, GIMAP6, ANKFY1, NRP2, NPL, MAGIX, NECTIN2, ELK4, CORO7, MSH3, NPC1, IFT38, RCOR3, CUL3, ICE2, ZNF839, KLF7, IRF8, BTBD7, NR5A2, PPTC7, RNF170, HEG1, RC3H2

Column: pcbi.1010761.s009.xlsx-Epi_GEMs-V1084
Genes (48): PRCD, CCDC142, CCAR2, BRD1, EPB41, SLC40A1, STX12, ITGB6, RECK, APOLD1, RBKS, ZNF766, TMPRSS11A, TAF8, OBI1, GPS2, H2AC6, JOSD1, ATR, ZNF761, CDK11B, SBNO2, KRT19, NAGA, AMDHD2, ZNF441, ZNF587B, JAG2, MNMIP1, ITGA10, MLYCD, CXCR2, CAPN12, TSPYL4, IL6, ZNF212, INPP5B, ANKRD28, SLC33A1, ZNF562, SOAT1, SIRAL2, MRI1, USP19, TRMT1, KDM6B, GMCL1, ATG9A

Column: pcbi.1010761.s009.xlsx-Epi_GEMs-V1085
Genes (45): THSD1, INTS1, TRMT10B, SPHK2, PID1, CXADR, UBLCP1, ZNF567, SCYL2, RNF169, SGK1, ZC3H18, COL15A1, U2AF1, FBLN5, KRT75, COA6, BRD1, SMG7, RIGI, EDRF1, DPP4, CDK10, C2orf69, OMA1, BACH1, PRKAA1, TBC1D14, MAGT1, SKIC3, RNF4, PHTF1, SERPINE2, SF3B3, JAZF1, CREB5, CLEC11A, IFRD1, TMEM107, RANBP2, SELL, SLC25A38, FRAT2, NIBAN1, DGAT2

Column: pcbi.1010761.s009.xlsx-Epi_GEMs-V1086
Genes (44): RANBP6, GATAD2A, UBXN2B, IGSF8, HMGCS1, ELF4, TXNDC11, AGGF1, CTSG, KRT15, ACAP3, BCL6, TBK1, CES2, STYX, MBD6, SUPT20H, RFX2, LRBA, ACE, ZNF592, KIF2A, HSPBAP1, TYW1B, LEMD3, CNN3, NOMO3, JMJD6, TRAF6, ATP6V1A, STIM1, HERC4, RAB11FIP1, CYTH3, DEGS2, HUS1, NEU3, DCUN1D1, NOL4L, ORAI2, NAA25, SKIC3, ABHD14A, S100A6

Column: pcbi.1010761.s009.xlsx-Epi_GEMs-V1087
Genes (43): STXBP4, ZBTB43, NUP58, CEP192, ZNF148, KLK10, B4GALT1, GSDMB, TMEM200A, PMP22, CCL28, SUPT20H, LRRC32, TNFRSF12A, BCAS3, PTGS1, KLC1, CD1D, ATR, SLC2A14, RNF135, TMEM116, IDE, CCDC71L, TOPORS, CFL2, LILRB3, TRAF3, SLC38A10, UACA, GCLM, ATM, PLAU, GABPB2, IL1R1, DPF2, GSAP, PTCH1, CNOT6, ATP8B4, HOMER1, USP19, GALT

Column: pcbi.1010761.s009.xlsx-Epi_GEMs-V1088
Genes (46): INO80D, FBXO33, ATXN7, KAT2B, OTULINL, ZNF628, SLC35E2B, WDTC1, SLC38A9, SUN1, AKAP8, ADAP2, S1PR2, PRR14L, POMT1, ZNF484, ABL2, AHCYL2, ACOT4, SETD5, ZBED5, LYAR, VPS13D, INTS3, TCEANC2, CTBP1, LYSMD3, FOLR3, PUS10, ATG9A, PIK3C3, PRIMPOL, NCOA2, FZD10, PPP1R14B, ENO2, RAB5B, AP4S1, LRCOL1, CSKMT, IL2RA, PLEKHG3, LPAR6, SMAD3, PCMTD2, SLC25A35

Column: pcbi.1010761.s009.xlsx-Epi_GEMs-V1089
Genes (47): ZNF668, MYCT1, MAP2K6, METTL17, OSBPL10, ZNF557, MAST3, ZFP62, SLC25A30, EDEM1, DIPK2A, ZNF318, PARP6, ASPN, GMPR, PRMT2IP, KCNN4, SBF1, ZDHHC20, GTF3C1, HSPA1B, ATG13, CLDND2, TMCC1, SH2D3A, ST3GAL1, PLCH2, ZNF16, BCAS4, KREMEN2, NEIL2, KPNA2, TBC1D20, STN1, ZNF641, ZNF765, NAA30, CD83, PHC2, PHF12, SETDB2, TATDN2, UBE2V1, CARD11, PCID2, ADCK1, UBE4B

Column: pcbi.1010761.s009.xlsx-Epi_GEMs-V1090
Genes (46): NPIPA1, KIF22, GPALPP1, SNAI2, FADS3, HUWE1, APOL2, GTSF1, KYNU, MEF2A, FIG4, MBOAT1, TRIB3, HERC2, ZBTB24, BLTP2, FAM53C, OSM, DDHD1, SBF1, PHF21A, GPS2, SMARCA2, QSOX1, ARID3A, C1GALT1, MB, PRELP, PRKRIP1, PRR5, CTSZ, LAT2, TGFB3, TMTC1, PLEKHF2, TBC1D25, RBSN, ARIH1, CMC1, PPP3CB, RGP1, MMP10, SPRR2B, TSLIG2, DHX57, RAB20

Column: pcbi.1010761.s009.xlsx-Epi_GEMs-V1091
Genes (44): RAB24, TMLHE, CCL8, APMAP, TIAM1, UHRF2, WDR11, RNF19B, NR2F2, FFAR2, SNX10, ARAP3, SHLD2, GBP1, XRN1, USP4, SLC25A38, ICE2, SRRT, CUL2, MAP3K3, AARSD1, AGFG1, H2AC8, GPRC5A, HEXD, RAB3GAP1, GMEB1, PARP10, ATXN7L1, STIM2, USE1, SPTY2D1, ARHGAP27, CYGB, ANKRD44, GNL3L, EFR3A, REC8, HPSE, SERPINB13, HERC5, ARL8A, SF3A2

Column: pcbi.1010761.s009.xlsx-Epi_GEMs-V1092
Genes (47): DDX51, RBMXL1, NUP58, TMLHE, CXCL9, GCNT2, SIDT1, MICAL2, HIGD1B, RYBP, FKBP15, ST6GALNAC6, TNFRSF18, UBR5, TRMT6, SKIC3, TGFBR1, FBRS, PTMA, LRFN1, ZBTB38, MED26, KANK3, TMTC2, PIEZO1, UHRF2, NPTN, B4GALT5, PI4KB, FHL3, AKAP7, EPAS1, SGMS2, ACOT7, TESC, TRMT1, ATAD2, RFX7, ZNF426, CALCOCO1, ITGA4, HELZ2, PPP6R3, DYSF, MAFF, EXD3, FDXACB1

Column: pcbi.1010761.s009.xlsx-Epi_GEMs-V1093
Genes (46): SYNM, KMO, MAML3, PHF8, CRKL, STMN1, GSR, CREB3L2, RSAD2, FRZB, ATP6V0A1, MVD, PUM2, NPTN, GBP1, POLR3E, ESCO1, RAB3GAP1, AP1M1, KRT14, BTAF1, UBXN7, HAUS3, CFAP20, CHFR, GCA, SLC25A44, TNNI2, ATXN2, TNFRSF13B, PEX26, RBM12B, ADRB2, CASC3, MEX3C, TNKS2, NKD2, SLF2, SYNE1, NUMA1, ZC3H4, ZNF148, SLC35E2B, RGS14, RASGRP3, NBAS

Column: pcbi.1010761.s009.xlsx-Epi_GEMs-V1094
Genes (46): CDK6, ARMC8, AGK, LAYN, SDE2, NFKB1, METTL17, CCPG1, CNTNAP3B, PRDM1, AP1S2, ZFYVE26, ZNF770, CHERP, TSLIG3C, ZCCHC3, TIGD1, PRKD3, C11orf71, ZNF142, NAP1L3, USP4, POLR3A, MIA3, HEATR1, DSC2, C17orf67, VEZF1, TMEM60, MMD, COL12A1, RRN3, LRP3, PRPF3, APOOL, SUSD6, NEDD1, TSPAN1, FBXO21, IL23A, NOSTRIN, KRT1, AMMECR1, CCDC28A, VCL, ATF2

Column: pcbi.1010761.s009.xlsx-Epi_GEMs-V1095
Genes (45): RFNG, S100A4, CCDC32, S100PBP, CYBRD1, RBMXL1, EDNRB, GMIP, DHX8, ZNF800, CAMK2G, ZNHIT6, PIM2, KRT78, TUBGCP2, SETD4, ZNF276, ZMYM6, KBTBD2, SHLD1, ARHGEF7, CLEC4A, FBF1, FKBP11, ZBTB39, MRE11, CGRRF1, TBK1, KAT6B, RPS6KA5, CCDC9, NAA25, DOCK5, MT1E, ANGPTL2, CNEP1R1, PNPT1, ATF7IP2, KIFC2, ZNF12, BOLA2B, TRMT10C, CRTC2, INTS15, GARRE1

Column: pcbi.1010761.s009.xlsx-Epi_GEMs-V1096
Genes (46): CRABP2, SLC25A37, PRKD3, RPUSD2, IFITM1, ZNF263, PPM1K, JAZF1, KCNQ1, AHR, EXTL3, PHKG2, PAPOLG, EPB41L3, SNAP47, SPMIP4, FBXW8, CNOT8, MDFIC, IER5L, PUM1, UBE4A, SLAMF7, MYADM, CDK11A, TAF6L, MIDEAS, ATF1, LRRC37A2, SF3A1, ZNF638, APC, NCOA6, SLC16A3, TMEM191C, KIF20B, ZNF345, GATAD2A, PIGG, MTMR10, UHRF2, TET2, FBF1, HSPA1B, KBTBD8, IL18R1

Column: pcbi.1010761.s009.xlsx-Epi_GEMs-V1097
Genes (46): ADAT1, TSPAN13, TMF1, MAP3K5, ASS1, RDH11, STC1, CCNB2, DRC8, STK26, ZNF25, VPS53, NMB, LRP1, CSTF2T, LRCOL1, FYRD1, CCDC186, RPS6KA4, RAB33B, DDHD1, DIS3L2, ITPRID2, SARM1, PGGT1B, SYTL3, ZNF121, NIBAN2, TTC39B, LIMD1, GARRE1, SUCO, PAN3, CCR7, ALG6, POM121C, POMT1, PIK3CA, STAM, ZNF626, ADH7, SNRK, OTUD3, KDM3B, PRRT2, SIPA1L3

Column: pcbi.1010761.s009.xlsx-Epi_GEMs-V1098
Genes (45): ZNF589, PLCE1, RFXAP, APOC1, AP3M1, JAZF1, CCL17, ARHGAP26, VEZF1, ZNF211, HFE, RELL2, NUP214, TMEM167B, VAMP4, PDE4DIP, CCPG1, GMCL1, SAMD9, EGFL6, NXF1, NAPB, TUG1, TDRD3, DGCR2, SCO2, RAB8B, TMEM209, HTRA3, TENT4A, RAD51B, RXRB, ATF7IP, ZC3H8, CHMP7, TNRC6C, LMO2, SUZ12, ZNF830, JADE1, UIMC1, POLG, TDP1, SQLE, UBASH3B

Column: pcbi.1010761.s009.xlsx-Epi_GEMs-V1099
Genes (43): ZNF225, TOR1AIP1, RBM48, PLXNA3, GPS2, SP1, LRRC8C, PAXIP1, ENPEP, MNT, AGFG1, TRAPPC10, ISG20L2, RAB3GAP2, NKRF, APOL2, DOCK10, RASA1, IER5L, MYADM, TMEM131L, SGMS2, SUPT6H, TXNDC11, OXSR1, CAAP1, ATE1, RAB2B, ABCA2, RGP1, RABEP2, GATA2, REL, SOX9, TMEM80, RASSF6, GPRIN3, NHSL2, RALGAPA1, ZFYVE27, UBA1, FAM199X, AGPAT3

Column: pcbi.1010761.s009.xlsx-Epi_GEMs-V1100
Genes (46): C1orf54, MTSS1, STXBP3, PLTP, PIEZO1, PPWD1, BBIP1, FURIN, VCL, ZNF638, ZFX, CSGALNACT2, HEATR5B, THUMPD1, LCE3D, LAMB1, PRELP, PDPK1, CXCL9, MYH11, ZMAT1, CDK5RAP1, CD55, ZNF2, PSAP, CPEB2, HOXD9, HVCN1, TMCC1, USP25, TASOR2, PPFIA1, H2BC21, CLCA4, GLYR1, C5orf63, CBX4, CCN1, ABLIM1, ANKFY1, KIAA0825, GRK5, TOP3B, CHIC1, PIK3CB, CHRNE

Column: pcbi.1010761.s009.xlsx-Epi_GEMs-V1101
Genes (42): AMMECR1, CMPK2, DUSP2, NCOA3, NUP58, PILRA, RTKN2, D2HGDH, FUT7, HOMER1, KANSL3, TRIM14, SH3BGRL2, TRAPPC9, LRRC75A, EID2B, CENPT, CD52, MINDY1, DGCR8, RUBCN, EMSY, TRIM39, KLHL24, SLC37A3, BCAS4, SLC35A1, EGLN1, RASGRP1, N4BP1, SH3TC1, TRAF3, SMC1A, UCN, NOSTRIN, SLA, UBE4A, PANK3, IGIP, SLC38A12, ZCCHC7, ABCA1

Column: pcbi.1010761.s009.xlsx-Epi_GEMs-V1102
Genes (44): AXIN1, KDM6B, CAVIN3, SMCHD1, ARHGEF11, POLG, MSLN, MBD2, PEX1, FBXO38, BORCS5, HELZ, EEIG1, HDAC10, SLC25A45, SMCR8, AFF3, CXXC5, HIPK3, RNF214, NRG1, PSMA6, IQSEC1, MLLT3, ZEB2, SETD1A, ACSS1, IL4R, DYNLL2, VAMP4, SERPINE2, KCTD13, OTUD7B, KBTBD11, ZNG1E, CNST, DDX60L, TPCN1, EXD3, NDE1, IL3RA, PDE4DIP, PPP3CB, CNKSR3

Column: pcbi.1010761.s009.xlsx-Epi_GEMs-V1103
Genes (43): CNFN, FIG4, MIB1, EID3, SAXO6, ZNRF1, PANK3, SMCR8, CPNE2, NLRP2, FUCA1, AP1G1, IFI44, AFF3, CFB, ZSWIM8, AFAP1L2, ASS1, ANKMY1, RUNX1, CXXC1, PPM1K, PER1, NOL10, BRCC3, ASXL2, ST6GAL1, LLGL2, SF3B3, SPTLC2, SLC37A3, PGAP6, AKR1C1, ACOT7, CPM, MARCO, MAGEE1, FADS3, ZDHHC20, ANKRD36, MCF2L2, ZNF180, PDE2A

Column: pcbi.1010761.s009.xlsx-Epi_GEMs-V1104
Genes (45): RNF6, RGP1, HCFC1, ATP1B3, DICER1, VPS52, XBP1, RAP1GAP2, MFHAS1, MZF1, NABP1, XCL1, DCUN1D1, PASK, HEG1, FGD2, RIN3, ZDHHC21, CEBPA, ARHGEF26, PM20D2, GSR, MALL, AGO4, MLLT11, ZSCAN12, CEP57, PIM2, AFF3, ZNF780B, DCAF16, QTMAN, ADAM19, KCTD20, CWC22, ELAPOR1, SESN1, DRC8, CWF19L2, SUPV3L1, PKIB, LGMN, TMEM65, USP51, CDK11A

Column: pcbi.1010761.s009.xlsx-Epi_GEMs-V1105
Genes (41): SFI1, LIPA, OPA1, CDK11B, CXCR3, ZBTB4, MRPL1, EPM2AIP1, ZBTB11, MLLT11, AXIN1, STAT5B, LIPH, ZNF212, CCDC57, NSUN3, AKAP8, FBXW11, POFUT2, ASXL1, KLHL12, ZNF319, KLHL36, ACSM3, BCL3, DDX3Y, CUL9, KIF2A, GCNT1, ABR, SELENOO, MDC1, PGGT1B, WDFY2, RAB3GAP1, CYSRT1, ZNF257, ZNF816, APOL2, ADAT1, MBTD1

Column: pcbi.1010761.s009.xlsx-Epi_GEMs-V1106
Genes (45): CRTC3, ACBD4, USP25, ZBTB25, ALG12, SIMC1, ZNF257, TMLHE, ACP5, DCAF15, DEPP1, CASP10, MCPH1, SLC25A20, GABPA, LPAR5, UNKL, CCDC97, CARS2, CSF3, S1PR3, MSL2, DNAJC5, TDO2, PAN3, SLC38A12, DNAAF2, DHX37, RALGAPA1, CA9, PRKACA, SHROOM1, ZC3H18, MAOB, SPIN4, CUL5, ETV1, PPFIA1, SH3YL1, DOCK9, POLG, AP5B1, SLC20A1, MYO1F, TNKS

Column: pcbi.1010761.s009.xlsx-Epi_GEMs-V1107
Genes (47): RNF113A, USP9Y, ABCG1, EXOC1, HCAR2, TPK1, PITPNM1, ZNF331, GSDMB, IGHMBP2, NTHL1, SPTBN1, FUT8, FAM76A, ITPRIP, NUDT16, CNOT10, ZKSCAN1, CXCL12, FAM117B, TRAF1, PMS1, MAML2, LIF, ZNF569, ZNF764, ME2, ZNF845, FAM13C, CALHM2, FHIP1B, PSMA6, DUOXA2, SYP, PGBD2, CTBS, CAPN3, MTF1, KLHDC1, ADIRF, RNPC3, RBM47, OLFML2A, NPC1, PRDM1, CD68, GNG7

Column: pcbi.1010761.s009.xlsx-Epi_GEMs-V1108
Genes (44): PIK3CA, SPRR2G, ERP27, PHF6, SMIM14, F3, ZNF780B, TREM2, STAU2, THEM4, TRMT13, PUS7L, IREB2, ABHD17A, BLNK, NMB, NSUN3, POLR1F, SOX9, ANGEL2, KLHL18, FBXO42, CGRRF1, CEBPB, KIZ, GTF2B, H2AC6, GALNT1, PPFIBP1, TGFBR3L, RANBP6, FBXW7, TPCN1, ANKDD1A, CCDC14, ULK3, MTMR3, ASXL2, ZNF331, ALPK1, CEP295, PRSS8, UNC119, LYRM1

Column: pcbi.1010761.s009.xlsx-Epi_GEMs-V1109
Genes (44): TSPAN1, NBPF14, RAB3D, CPSF2, RALGAPA1, KRI1, FABP4, INTS1, ASNS, LDLR, PCBP3, IFT38, DDIT3, UBE3D, FAM110D, ZBED5, PPOX, ZBTB35, POLK, CD302, WDR37, GPATCH1, CAVIN1, TMEM192, ULK3, TTC39B, RNF169, OAS3, TMTC2, DPYD, DUOX1, CD70, ANKDD1A, DTX3, DGKH, INTS15, RRP12, ZFC3H1, NAA16, SBNO1, RANBP2, ARMH1, CHML, OTULIN

Column: pcbi.1010761.s009.xlsx-Epi_GEMs-V1110
Genes (48): SNTB2, PAXIP1, STX3, ZDHHC17, RPS6KA5, VAMP4, GAB1, SLC9A6, LENG1, AK9, NUP50, TRAPPC8, KLHL2, GRB10, CCDC71L, EDN1, YJU2B, HECA, PRR4, ZNF292, SUGP2, INO80B, MMP11, SELP, ENO3, SLC71A2, CBLL1, ZBTB4, RFLNB, INPP4A, AFTPH, ARID3B, PPP1R14A, GOLM2, EXD3, AP3S2, CFAP20, ZNF783, SWT1, ACYP2, RUNX2, PABPC3, MMS22L, NUDT16, CABLES2, PRR5L, DBF4B, LRRC2

Column: pcbi.1010761.s009.xlsx-Epi_GEMs-V1111
Genes (45): RERE, KLHDC1, TMEM127, ZDHHC6, OXSR1, HERC1, CFD, INTS8, SUPV3L1, CCL4, ZCCHC10, FLVCR1, SYNJ2BP, UNC119, ETNK1, HMBOX1, VCPIP1, ZNF121, FBXL4, C2orf68, ATP6V1B2, CCDC3, GGA2, FBXO33, ITGA1, PAFAH2, UBXN2A, SLC6A6, PRKAR2A, PGAP1, SERPINB4, MLKL, CD200, COQ10A, AHI1, ZRSR2, NFKBIB, XPO1, ZMAT3, UACA, LIPE, CASC3, XAB2, HES4, DGKD

Column: pcbi.1010761.s009.xlsx-Epi_GEMs-V1112
Genes (44): RGPD5, ZCWPW1, GSTA1, ABHD2, IREB2, MAPDA, ATXN1, DOCK9, ANKDD1A, HECA, ZBTB4, DCTN4, PMEPA1, HBB, AMMECR1, GMIP, LTA4H, PLIN2, VPS41, ADARB1, SERP2, SLC39A10, RIN2, ZNF26, SP1, TOP2B, FCF1, PI4KB, SMG7, ARHGAP17, SUN1, RFXAP, LAMC2, HES1, SPEN, TCEANC, RTKN2, PCIF1, ZNF502, GLYR1, IL17RA, NBN, KLK1, PCNX1

Column: pcbi.1010761.s009.xlsx-Epi_GEMs-V1113
Genes (46): MYH11, PHTF2, RAB2B, TCN2, NTHL1, DMXL1, ATP11B, DOCK9, ANO6, UVSSA, UBR2, DAAM1, DIP2B, METTL16, KDM7A, NCOA1, CD9, RIPK3, EPS8L1, SNAI2, FBXW4, ARHGAP17, ASRGL1, BEX2, DOP1A, SH2D3C, HHAT, LBH, CLIC3, CDK1, IFITM10, KLF10, LAMA3, RNASE6, ZNF792, HELZ, SPHK1, GATAD2A, CDK6, ASAP1, KRIT1, ZNF318, STK36, CHD1L, STX3, RNF135

Column: pcbi.1010761.s009.xlsx-Epi_GEMs-V1114
Genes (46): MDM2, LINS1, SLC30A7, PNPLA6, NSF, ZDHHC18, PREPL, USP9X, ZNF136, ADARB1, ZNF267, PROSER1, SPRR3, SLC71A2, DHRS9, THAP2, ZNF143, NLRX1, OMA1, ACP6, ZYG11B, MYL9, RPS6KA3, SYNGAP1, TRIM58, ZSWIM6, TXNRD1, TAF8, FUCA1, FLVCR1, LIPT1, RUNDC1, ZNF707, SPMIP8, QRSL1, TK2, MED15, SLC7A6OS, TRIM41, TSLIG3C, ARSG, PRKAB2, SNX9, MGRN1, KCNJ2, RAD1

Column: pcbi.1010761.s009.xlsx-Epi_GEMs-V1115
Genes (47): IFI6, IRAK1, ZNF224, GOLGB1, H3C10, SH2B1, SAXO6, RNF111, ZBTB10, MOSPD2, SLK, ZNF100, CES2, RANBP9, OGG1, SRRT, MATN2, IVL, ARHGAP17, H4C5, CLCA2, TCEANC, ARHGEF40, LRP2BP, AKAP11, BCAT1, TMEM273, CNTRL, ASCC3, TTC31, RIMKLB, NBPF11, ING3, MICAL3, NINJ2, VPS52, PIAS2, ACADSB, RAB4B, ZNF500, H4C3, POLR2A, CRCP, N4BP2, PSTPIP2, MIDN, PLCG2

Column: pcbi.1010761.s009.xlsx-Epi_GEMs-V1116
Genes (43): ATG13, STARD3, KIAA0319L, WASHC1, ETFBKMT, CHKB, BRF1, ACACB, NPLOC4, SRGAP2C, PITPNM1, PHC2, TMEM127, POLR3E, USP35, MDC1, CTDSPL2, ZNF142, RABGAP1, DENND4C, TAPBPL, CEACAM6, ZNF765, ACOT7, ING5, CCDC82, AP4S1, ITPR1, ZC3H4, UCHL1, SH2D1B, PARP12, IFRD1, LSM14B, PELI1, FXYD3, LMNA, FAM219B, FGD3, TAF1A, AKAP17A, TNFSF13B, CAMK2G

Column: pcbi.1010761.s009.xlsx-Epi_GEMs-V1117
Genes (41): ADAM12, PXN, PABIR3, SLC27A3, RSAD2, NUFIP2, SYNJ2BP, ERMP1, MARK2, ARMCX5, MOB1B, PIAS3, PTGER4, RNF216, PXYLP1, RNF19B, IGSF8, SETD4, METTL18, SAMD9L, ACSF3, EDEM1, LRRC28, ZSCAN9, ZNF692, IPO8, ANKRA2, PRKCD, COL13A1, SLC16A4, STK11, PTPRJ, CSAD, LDLRAP1, NRGN, LETM2, SLCO2B1, NR4A1, ECD, MAP2K7, KIAA1958

Column: pcbi.1010761.s009.xlsx-Epi_GEMs-V1118
Genes (45): SMKR1, FANCB, MAP3K3, SEC24C, KDM6A, PLPP3, CUL2, ZNF721, ATG9A, ASPN, XRRA1, MINDY1, ZNF248, ZBTB20, TSPAN4, SOS2, NPTN, POGLUT1, ICE2, PPP3CB, MAP4K5, SLX1A, IREB2, BLTP3A, MBD2, PABIR3, RBM22, SETX, RNF41, MCOLN1, KLHL3, MYCL, KCNK5, EXOC4, PCNX1, TMEM127, ZNF225, SCAPER, PANK3, THADA, NADK, TMPRSS2, MSL2, MEPCE, TMEM40

Column: pcbi.1010761.s009.xlsx-Epi_GEMs-V1119
Genes (44): STK38L, LRCH3, MROH8, ARHGAP25, ABHD5, GABARAPL1, MAP2K7, ZSCAN26, RAP1GDS1, AMMECR1, FFAR2, CCNK, SEC24B, WFDC1, ITGB6, EPHX2, CDKN1C, G0S2, MOB1B, TMEM86B, GRAMD1B, AP3M1, DGKD, FAABTP, DYRK2, RBP5, XPO1, OGT, GAK, CNOT6, GTPBP1, C5AR1, ABCA2, JARID2, KIAA2013, ZNF83, SETD7, ZFC3H1, HNRNPUL2, ECHDC2, TNRC18, TRIM25, PHACTR4, ZNF600

Column: pcbi.1010761.s009.xlsx-Epi_GEMs-V1120
Genes (44): RPS27, CENPC, HDAC7, TBL1X, SMAD5, FAM53C, ARID3A, RXRB, PPIP5K2, CIDEB, ACACB, PRKACA, CTDSPL2, IRF2BPL, UQCC5, CHM, BCAS1, CCDC18, RNF216, LYNX1, SNAI1, ZNF689, SERPINB7, ELMOD3, TSPAN13, GCH1, PFKFB4, ORMDL3, CLASP1, USE1, EIF5A2, FOXK1, BCL11A, ZNF880, ADM5, MGRN1, CTSZ, HELZ2, SMAGP, AMY2B, WRN, LPAR2, PPP4R3B, NCF4

Column: pcbi.1010761.s009.xlsx-Epi_GEMs-V1121
Genes (48): THSD1, ABCA1, CSNK2A2, GOLM2, ZNF266, MAPKAPK2, DIP2B, NPEPL1, ZNF217, CA9, P4HA2, ZDHHC6, SESN2, SEC16A, HDDC3, DSP, ZNF646, ABHD18, KAT7, ZNG1B, PTPRB, GLCCI1, ZNF559, MMD, ECE1, ZNF611, NLRC5, ZNF26, CPAMD8, LAMC1, MT1E, ANKFY1, OXR1, RDH10, LSM14B, HIP1, RYBP, TMEM181, RPRD1B, NCK2, FKBP11, AP1AR, MICB, ATMIN, NHSL2, SCGB3A1, STXBP6, ZNF592

Column: pcbi.1010761.s009.xlsx-Epi_GEMs-V1122
Genes (46): ZNF445, ZNF148, NPLOC4, ARMC5, TNFRSF25, ZSWIM8, CTBP2, ZNF277, ANKAR, HBEGF, SPOP, SIPA1L1, CHMP6, NCOA1, TARBP1, USP49, TLR1, PPP2R5A, PDK3, ZKSCAN3, RAB29, CMTM8, CYB5D2, UBR4, SYNPO, RGS14, CEP78, TC2N, DAGLB, APOL1, MIS18BP1, FCGR2B, UGGT1, SLC9A9, SMOC2, CYB5R1, KLHL18, MIDN, SOCS3, COQ7, ZCCHC2, CCL3L3, SLC9A6, OAS2, HACE1, NCBP3

Column: pcbi.1010761.s009.xlsx-Epi_GEMs-V1123
Genes (45): PCOLCE2, PNPLA6, FN1, PIF1, B4GALT5, GAS1, XKR8, GPATCH2L, ZHX2, MEGF9, FTH1, PTAR1, RBM10, ZNF329, KBTBD2, NTNG2, UBE2S, PGBD2, ITGA6, PCGF3, CERK, DNASE1, IGFBP3, ZNF641, CPSF2, CDKN1C, HUS1, ULK4, ELP2, ZNF552, CP, UBE4A, BAZ2B, RGP1, CUX1, IL2RA, PIK3CA, MAPK14, AGER, P4HA1, USF3, HPS4, EXOG, TAB2, TOM1

Column: pcbi.1010761.s009.xlsx-Epi_GEMs-V1124
Genes (44): ARL17A, ATMIN, ELK4, CHD8, TOP3B, RANBP10, ZNF784, SARM1, RFX3, PGAP3, KCNJ2, EDEM3, ZNF77, ID2, KCTD21, CNPPD1, GABBR1, ITGA4, TNFRSF10A, KRT18, HIPK1, AP4B1, ZNF28, FBXO3, RTKN2, NKRF, CHD1L, SHLD2, TAPBPL, BLVRB, SYP, LPAR2, ZNF644, DCP2, NIPBL, PRIMPOL, PURA, ZNF518A, ZNF385A, FCN1, ZNF677, SPATA33, RUNX2, MLLT10

Column: pcbi.1010761.s009.xlsx-Epi_GEMs-V1125
Genes (46): PLEKHO2, ARAP3, TMOD1, HPS4, CCNY, CD79A, TMEM41B, KIAA0930, ATP8A1, GTF2B, SPRR2D, ATP5MGL, SLA, CYP4V2, IGHMBP2, TRAPPC9, CUL5, PBXIP1, EID3, F8A3, RHPN1, NPRL3, CCNL2, EPM2AIP1, C21orf91, RPS6KA3, CEP170, MRPS24, INPP4B, MYL5, ERMAP, TBX1, CTDSPL2, SF3A1, FBXL20, TLK1, GPANK1, INTS3, TCEANC2, TRPM7, TOR1AIP1, OCLN, PLAUR, SNX10, CWC22, MAP1LC3B2

Column: pcbi.1010761.s009.xlsx-Epi_GEMs-V1126
Genes (46): SPTSSB, FAM53C, MAPK11, XPA, UBXN2A, VPS45, TCAF2, KCNN4, ZNF117, UPP1, OSTM1, STX3, NLRP3, CCNA2, DDHD2, STEAP2, MRTFB, PPFIA1, PPP1R3D, MPRIP, ZNF638, LIPE, GTPBP1, LPAR5, LRBA, CD83, DDHD1, GPR27, TIA1, ABHD18, TSLIG3B, ANGEL2, CCN1, GPD1L, CAMK1D, KLK11, MAN2B2, TUBGCP4, WWP1, RANBP2, TRIM4, FAM43A, ELN, NBPF19, ADAM15, WASHC4

Column: pcbi.1010761.s009.xlsx-Epi_GEMs-V1127
Genes (47): SIPA1L3, PDE6B, AQR, MID1IP1, CTCF, AHR, ARHGAP18, MTMR11, RABGAP1, BIRC3, KLF11, OSBPL10, TSPYL2, MAN1A1, ATG2B, CIDEB, TAL1, HYAL2, ATP6V0A2, ZBTB44, LMBRD2, NUDCD3, KRT6C, ESYT2, TOB2, OTUD5, AGL, HAVCR2, ETNK1, RNF168, TMEM135, C18orf32, CLDN11, ID1, C6orf136, FBF1, CCL13, NPHP3, RAB3GAP2, OCEL1, CCNT2, ZNF677, RASGEF1B, S1PR3, ZNF787, PRPS1, LSR

Column: pcbi.1010761.s009.xlsx-Epi_GEMs-V1128
Genes (45): NCF4, CORO7, PLEKHM1, BBS2, FCGR3A, MYO1F, ZNF169, ABHD13, MAP4K5, USE1, SPATA13, AHNAK2, SMAD5, L3MBTL3, FOXK2, ACOX1, SULT1B1, TVP23C, SLC31A2, MTSS1, RBM48, CBX4, OTULINL, DENND5A, LEF1, KDM3B, LMNA, CRYZL1, EMP2, DGAT2, ZFR, SCAF8, WDFY2, PPP3CB, ATF5, FBXO34, RBMXL1, SMYD4, TMPRSS11B, CEP135, BEND7, IQCN, EGLN1, PLAT, RAP2C

Column: pcbi.1010761.s009.xlsx-Epi_GEMs-V1129
Genes (46): OTULIN, SLFN12, ZFAND4, ELK3, BCO2, ZNF800, PIGG, ZBTB18, HNRNPLL, ANKRA2, LIMD1, RORA, CLASP2, SGTB, TNFAIP2, ARNT, RNF216, EFNA5, CAPN7, NPL, MUC1, AFF1, SETD1B, RBM33, IDE, FGFBP1, DOCK9, GRAMD1B, IQCB1, MAP3K1, TMEM191C, UBR5, FNDC1, ATXN2, RRAGD, LCORL, LYRM7, NAA16, GARRE1, CCPG1, TMEM144, DHX40, TSLIG2, HIPK3, TAB3, RALGDS

Column: pcbi.1010761.s009.xlsx-Epi_GEMs-V1130
Genes (47): CEBPA, TCOF1, CCN2, AGTPBP1, CAMK2D, ZNF600, TSLIG3C, TMEM40, TBC1D10B, IFI44L, SLC16A7, TRIM4, MATN2, NFX1, HES1, BAMBI, GAS7, RHBDF2, NUFIP2, MAP4K2, LCOR, PPP4R3B, CNTRL, ABCA5, NLRP2, NOTCH3, SPATA33, RNF44, PPP1R10, RDH11, CDKN3, ZNF345, CEP350, PPP3R1, FNDC3B, IRAK2, GPRC5A, EED, FMOD, ZNF646, MRPL10, MRPL53, ZKSCAN1, ESAM, MAN2A1, NAIF1, CLEC4A

Column: pcbi.1010761.s009.xlsx-Epi_GEMs-V1131
Genes (45): HIP1R, MTMR4, APOBEC3F, TLE3, ZNF304, ZFP91, ZNF500, CSF3, ZSWIM6, CDK10, ANKRA2, ABHD13, NOP9, TFE3, TGFB3, DUSP14, PSME4, MICU2, EXOC2, DPY19L3, GMIP, ADAP2, SBNO2, TP53INP1, HELQ, NOTCH3, PROSER3, POC1B, DGKQ, UPF3B, RPAP2, RNF220, MAP4K2, SEL1L3, NOL12, GEMIN7, LETM2, TRIM25, MPHOSPH9, FRMD4B, ASPSCR1, CEP128, PCGF3, PTAFR, PRKCH

Column: pcbi.1010761.s009.xlsx-Epi_GEMs-V1132
Genes (43): PATJ, PTPRS, CENPT, LY86, LIPH, LMO2, PPM1A, SAMD4A, STAU2, ZNF148, KRT1, TMEM182, PRPF3, CCNK, MAML1, DNAJC27, HACD1, DDX10, VILL, FBXW4, GALK2, POC1B, ELL2, DNAJC10, TMEM181, NEO1, FRMD4B, MCRIP2, RPTOR, IFITM1, METTL16, PRR14, ZNF75A, RERE, ARHGAP17, SCX, NINL, DENND11, MASP1, CWF19L2, CRY1, FGL2, CCDC146

Column: pcbi.1010761.s009.xlsx-Epi_GEMs-V1133
Genes (41): JCHAIN, USP38, XRRA1, NCK2, R3HDM2, SP3, DIAPH2, B3GNT2, C21orf91, TRABD2A, CDC42EP3, HERC6, SMG6, ZNF800, TRIM73, PLAAT2, RAPGEF1, DBT, EMILIN1, DNAJC27, LRRC37A2, SUPT3H, IFI27, MCM5, DSP, APOBEC3D, ZZEF1, NSUN3, STX17, KDM1B, NIN, MAST4, PHF6, SGSM2, SCAPER, ZNFX1, MON2, SLC4A8, SESTD1, CLCA2, EMCN

Column: pcbi.1010761.s009.xlsx-Epi_GEMs-V1134
Genes (46): DLG4, NPEPL1, TMEM260, ANKMY1, MON2, SEC24D, IGFBP6, SAMD10, STRIP1, SLFN11, ITGAX, SPRR1B, VCPIP1, ATXN3, CNOT11, CLCN7, SPMIP8, TPPP3, SPAST, APOL3, UMAD1, MMEL1, ANKRA2, KIDINS220, METTL3, RFXAP, ARL17A, MCAM, SNCG, TMCC1, IFIT2, TMEM170A, KIAA0586, BCL2L14, SBSN, ZNF783, SERPINF1, ACADSB, PIGN, RSAD1, WIPF3, NRAS, TMEM106B, MRPL53, ST6GALNAC6, PRDX1
